Paper: PMC9394324
Source: Rummagene, which extracts columns of genes from supplementary tables. Genes are given as human symbols even where the study used another organism, and not in the table's order.

Column: antioxidants-11-01428.nxml--Gene_Symbol
Caption: 27/28 and day 55/56. These results are shown in Table 7, Table 8 and **Table 9**  Expression of selected marker genes of stress involved in tissue repair and immune response in liver of weaning piglets fed GE compared to NC and PC. NC was set to 1.0NCHSP70Main effectsIAday 55/56HSP90AA1CYP8B1MMP-13TNFRSF14CCL4
Genes (18): ACTB ADAM8 B2M CAT CCL4 COL4A4 COL7A1 CYP8B1 GAPDH GPX1 GPX2 HSP90AA1 HSPA1A LAMB3 MMP13 SOD1 SPP1 TNFSF14

Column: antioxidants-11-01428.nxml--Item
Genes (6): CCL4 CYP8B1 HSP90AA1 HSPA1A MMP13 TNFRSF14
